Paper: PMC13572346 (part 1 of 2)
Source: Rummagene, which extracts columns of genes from supplementary tables. Genes are given as human symbols even where the study used another organism, and not in the table's order.

Column: v1.xml-Table_1-probeID
Genes (5): KRAS ADRB2 PGF SYK APOE

Column: 12672_2026_4740_MOESM4_ESM.xlsx-SEA_targets-Name
Genes (381): FUT7 CD81 MAPT HDAC3 HIF1AN RARA SLC22A1 AXL P4HB KCNA6 ADORA3 CYP1A1 KCNA4 CDC25B CYP2C8 CPB2 HCAR2 CYP1B1 HIF1A IDO1 ALOX5 CTBP2 CSNK2A2 AKR1C2 FGF1 TNFRSF1A AR SLC22A6 VEGFA CFTR ALOX15 MAOB PRF1 CXCR3 PTPRA EGFR ADRB3 VCP PPARA PTPN7 GLRA1 MAP2K2 ATG4B THRA CA2 BACE1 KDM4E ABCB1 PLA2G2A ADORA1 KDM4A NAMPT GLO1 MAOA PTPRC NAAA SLC22A3 TUBB CDK6 PTPN6 ENPP2 KCNA5 KCNA1 ANPEP CPA3 ERAP2 OPRM1 ERAP1 KDM5A PTGES PGF EPHX2 CXCR1 KLK2 CHRNA7 AKR1C3 DUSP3 SIGMAR1 HSD17B2 ADRA2B MMP9 ABCC1 ROCK1 POLA1 CREB1 CYP2C9 CPA1 MCL1 PRKCA SPR MMP1 PTGER4 LPAR4 SLC22A8 TPH1 GSK3B PAX8 DPP8 GFER SLC6A2 KDM4D CSNK2B NR3C2 ADORA2B RARG GPR183 EGLN1 ADORA2A CA13 MPG NQO2 SERPINA6 CA5A MET PHF8 HTR1E DNPEP ESRRB CSNK2A1 PKN1 CAMK2A GPR34 CNR1 KCNN4 SOAT1 CYP2D6 ALOX12 RELA OXER1 GPR18 CACNA1C HTR2B RNASEH1 FOS NEK2 RXRG NUAK1 PPARG ALDH1B1 TLR2 SNCA MPO AOC3 APEX1 GPBAR1 ROCK2 P4HA1 CTDSP1 CYP24A1 TYR FTO HSD17B1 NQO1 HTR1D CA1 EGLN2 PARP1 MMP2 PTK2B CYP1A2 DAPK1 ALDH2 PTGS1 STS MYLK HDAC1 KCNN2 ADCY1 HDAC11 CD38 STAT1 OPRK1 TACR1 KDM6B PTGER3 SOAT2 GLS ADH7 ESR2 CTSC DRD4 FFAR4 APP EP300 LGALS8 TUBB1 ESR1 HMGCR AKR1B1 NFE2L2 CA9 PGR KMO RBP4 ALDH1A2 CBR1 HTR1B MMP12 RARB CYP3A4 SHBG LAP3 GABRB1 PPARD HAO1 CYP19A1 SSTR1 NR4A1 USP7 THRB TAS2R31 CA14 AKR1B10 SLC7A5 SRD5A2 XDH MCHR1 CDC25C POLB KCNA7 RPS6KA3 RBBP9 PLA2G1B TRPV1 NAE1 CDC25A KDM5B PDE4D LGALS3 DPP7 NEK6 FLT4 ELAVL1 AVPR2 ACP1 PTGS2 LPAR3 JUN FGB TOP2A CA7 RXRA HDAC8 KCNMA1 SLC22A12 KCNN1 CA5B PTPN1 ALPI HDAC2 ECE1 NOS2 SENP8 KDM4C CPB1 HTR7 VDR KDM5C CYP27B1 LPAR1 CNR2 RXRB GPR174 CA6 F10 LPAR6 ABCG2 ACHE CBS HPSE HSD11B1 GPR84 NOS1 DRD3 CDK1 PRKCE TH ST6GAL1 NR3C1 CA3 HKDC1 PTPRS SENP6 DRD2 SLC6A3 PTPN2 PTGER2 SLC6A4 LPAR2 RNPEP SLC5A2 OPRL1 PLCG1 P2RY10 LGALS4 SELP HTR2A BCHE KDM2A SLC16A3 KDM3A SLC25A20 KCNA2 CXCL12 SLC15A1 TNKS GHSR PDGFRA HTR1A FLT3 TOP1 ILK PHLPP1 FABP4 CA4 KDM4B GRIK1 F3 EGLN3 TNKS2 HDAC6 MMP3 LPAR5 CALM1 ADH1B OPRD1 FABP3 NOX4 BCL2 CDK5R1 PAM FFAR1 TTR AMY1A SLC15A2 CES1 CYP2C19 TLR9 PTPRF MYOC CAMK2B CYP17A1 ADH1A NPC1L1 CCR4 AHR GC PYGL HDAC9 FOLH1 NOS3 PPIA LTB4R IKBKG FGF2 HTR2C IL2 KCND3 GRK6 HSD17B3 CES2 KCNA3 TAAR1 TERT FAAH EPHX1 PLA2G2C NFKB1 SLC18A2 LTA4H NR0B1 AKR1C4 ELAVL3 TBXAS1 CA12 ACE NLRP3 SENP7 ACVRL1 GPR35 MTNR1B

Column: 12672_2026_4740_MOESM4_ESM.xlsx-SuperPred-Gene_Names
Genes (590): PRKCA NLK PRMT5 ACHE CHRNB2 S1PR5 RORC EGFR NAAA EZH2 NR2E3 ACACB CYP2A6 FYN MAPK11 APH1A SCN4A DAO PSMB5 ERAP2 TRPA1 OPRM1 KAT6A KDM4A FOLH1 MC4R RPA1 SOAT1 TACR2 CSNK1E FRK TGFBR2 NNMT KAT2B ACVRL1 CSK ELANE NR3C2 IL23R ULK1 LGALS3 PSMB2 PDE4B NR4A1 EPHB3 EPHA4 DRD3 PIK3R1 CAMK2D SOS1 NOS3 RPS6KA1 MMP2 MAP4K2 CTSS TERT CBX4 F13A1 PSMB1 HDAC2 PDE9A CASP6 CDC25B ADRB1 NOTUM SCN2A MYC REN KDM5C HDAC6 HRH4 ALOX5 RXRA CDK1 KDM1A CHUK NR1H2 THRA CES2 TYRO3 BLM TLR7 SLC6A4 RIPK2 DCTPP1 HTR3A DHODH CHRM4 CCR5 MIF ROCK1 P2RX4 GAK MST1R DCK APLNR NOS1 HSD17B10 CHEK1 CDK7 MMP12 PPIA CCR6 KLKB1 SCN5A ESR2 NOS2 GRB2 CA9 EHMT1 FPR1 GRIA2 CLK1 PDGFRB IRAK1 SCD ABCG2 MMP14 PTGS1 LDHB CNR1 ABCB1 FCGRT HSD17B1 UGT2B7 HCK ALOX12 DRD1 VDR ACACA AKT2 CSNK2A2 HCAR2 PDE3B CPT2 HDAC7 TFPI CTSK RXFP1 GPR17 METAP2 FLT1 BACE2 PREP CSNK2B CA4 TYMP SLC6A3 CNR2 CHKA PLA2G7 P2RY4 CTSL TAOK1 NMT1 MMP13 DPP8 DRD2 CHRM3 F2 TDO2 TLR8 BCL2L1 SERPINE1 ICMT TYMS GLRA1 HDAC10 HDAC1 MC3R CDC7 ATAD2 MAPK1 ACE FFAR1 PIK3CG FGFR1 NR1H3 PTPN11 PLAT SCN9A CXCR3 MAP3K11 EPHX2 TNK2 PLK1 GRK5 FGR PRKACA MME HSD11B2 MELK APEX1 ERAP1 MCHR1 EPHX1 CACNA1H SPHK1 GCK ADK MAPK10 AKR1C1 KDM6B PTGDR2 PDE7A KDR CETP CCR1 CDK2 BCL6 TACR1 ERN1 S1PR1 PHGDH AKR1C2 BRPF1 ARG2 SLC40A1 SLC1A2 CA2 CREBBP AR PAK4 STAT3 PDE11A CCR2 CTSD LCK NEK2 CHRM5 GPR6 TGFBR1 ADAM10 PYGL TRPM8 TBXA2R FAP PKN2 MAPKAPK2 P2RY2 PRKCB GGPS1 HDAC3 ADORA2A PTGES C1S AHCY CSNK2A1 RAF1 GPR84 TDP2 PTPN7 PLA2G2A BRDT MAPK7 ST14 ALK PTPN2 CA5A GRM4 FKBP5 TGM2 IMPDH2 RPS6KB1 GRIN1 PLK4 CHRNB4 CACNA1B CAMKK2 CARM1 PTK2B HTR2A PRMT1 CDC25C AAK1 HPRT1 CHRM2 PDE4D P2RX7 HSP90AA1 F2R CSNK1D GRM5 XDH RPS6KA6 MARK3 MAP2K1 EPHB4 PTK6 SRC TRIM24 PTGER2 EGLN1 CD38 ARAF PRKDC OPRD1 GRM2 MAP4K4 STS SLC6A9 DNMT1 ENPP1 TAOK3 RAB9A CAPN1 ANPEP CA3 DUSP3 MAP3K20 LYN MAPK14 FFAR4 MINK1 NPY1R SLC2A1 ULK3 DDR1 USP7 GBA1 HDAC5 MET TOP2A LTA4H S1PR2 NR3C1 SIRT2 ABL1 AKR1B1 DCUN1D1 KDM4C BCAT2 FABP4 JAK3 CASP8 P2RY6 CDK5 NAMPT ADORA1 SLC9A1 FKBP1A HDAC11 HSD11B1 PNMT PIK3CB HSP90AB1 RET METAP1 NFE2L2 IDH1 LIMK1 EIF2AK1 GBA2 FASN QRFPR APP SLC6A2 CHRM1 PDE5A CHRNA7 JAK2 ABCC1 CXCR6 BTK SLC5A2 MAP3K8 MMP7 STK4 EPHB2 NTRK1 DUT AVPR1B GUSB HPSE NQO2 TBXAS1 KCNH2 FNTA NT5E ITK CCNE1 GPR35 AKR1C3 MC5R NPC1 SIRT1 KCNA5 KIF11 HTR1A TDP1 LDHA SAE1 CPT1B EHMT2 RXRB PTGS2 CES1 MAPK8 ADRB2 GSK3A MDM4 SYK GPBAR1 HDAC9 ACVR1 PTPN1 SLC6A5 OPRK1 RORB PROC IRAK4 MAP3K14 BRAF PHF8 BRD4 PSMB9 LIMK2 S1PR4 TTK TTR CA6 DHFR SCN3A P2RY12 NTSR2 CLK2 HRH3 GSTP1 GLS F11 GABRA1 FDPS KCNK9 SPHK2 FLT3 HTR7 S1PR3 TYK2 HIF1A AURKB CBX7 ITGB1 MMP9 PPARG ACVR1B CLK4 HTR2C IKBKE FFAR2 CACNA1C PDE4A PLAU PTGER1 YES1 KIT VCP IDO1 RPS6KA5 LNPEP ZAP70 GSK3B CA14 PARP2 F7 TLR4 TNK1 MAOA EP300 GPR55 SLC6A1 ADORA3 CASP3 BCL2 MAP3K5 ATR PDPK1 NFKB1 RXRG AOC3 PIN1 TMPRSS6 DPP9 GHSR CA12 ROCK2 F10 NR1I2 CHRNA1 FBP1 BCR MAPK9 CTSG DPP7 TOP1 CHEK2 PDE2A CYP3A4 PRSS1 BCHE FER MMP1 MARK4 DOT1L MAP2K2 HDAC8 TEC BMPR1A HPGD CDK4 PRKCQ ADORA2B KEAP1 PPARD CFD MERTK KLK1 NOX1 ALPL PIK3CA CYP19A1 STAT1 MAOB FPR2 TNIK STK3 MTOR PRKAA1 AKT3 ENPP2 CFTR PRMT6 CYSLTR2 ATG4B SLC5A1 NTRK3 ILK DYRK1A SLC1A1 STING1 PDGFRA PRKCZ PKMYT1 DPP4 ADAM17 BMP2K NR1H4 CTSB CDK9 PPARA ERBB2 SLC1A3 PRCP FAAH KDM5A KLF5 MGLL PKN1 RPS6KA3 CASP7 BRD2 ITGB3 HDAC4 RIPK3 PRKCD C5AR1 DDR2 MMP8 NPY2R PARP1 WDR5 AXL CXCR4 F9 ESR1 PARG PIK3CD IKBKB NTSR1 MMP3 SIRT3 MAPK3 CA1 TBK1 GLO1 DYRK1B KLK7 PDE3A CDYL2 KLK5 EIF4A3

Column: 12672_2026_4740_MOESM4_ESM.xlsx-DisGeNet-Gene
Genes (636): ACACA KIF4A FGF4 TET2 EGF CSF1R IL2 NEIL3 EREG TEDC2 FANCI AR LYVE1 RPS6 SFN TP53 AADAT CCR1 GPR158 GHR ARID1A KDM8 GDF15 KIFC1 UCHL1 TTC36 CYP39A1 RTP3 SLC25A47 TGFB2 MYBL2 CDK13 FABP5 XPO1 ABCB1 CNOT9 IL1RAP CCL5 SOD2 TAGLN2 RXRA DCN DTL SNAI1 CEP164 IGF2BP1 PPARA PLAC8 LRP1B CCL2 ECT2 UHRF1 SSX1 NFKB1 ARID3A GSTM1 HNF1A HAO2 CLTRN MELK RIT1 PPARG THEM4 INMT EPS8L3 CDCA5 ASS1 CXCL14 ESM1 TMEM70 ANXA4 CDCA3 CYP1A1 NDC80 ZDHHC2 ADGRG7 KMT2B KLF4 C9 CENPW SIK2 APC CENPU RECQL A2M TLR2 CBR1 PDCD1 EGR1 EHD3 UBE2T SHH RAD52 TRIP13 FBP1 CD163 TRAF7 MT2A CCND1 FDFT1 TIMD4 CDKN1B PGK1 SREBF2 SCAP MECP2 KIR3DS1 SNX27 TRIM24 MMP9 GTSE1 SPP1 PYCARD CENPA PLK1 PRDX2 PLVAP CENPM MED1 NFE2L2 SMARCA4 IRF2 JAK1 SLC22A10 CD5L CENPF HGF NUF2 HLA-DQA1 POT1 MMP2 PPP1R1A CYP2C19 SOD1 CDC20 IGFALS HILPDA IRS1 CYP17A1 SPOCK1 MCM7 PTPN13 ERN1 IGBP1 CEBPD COL15A1 IDH1 PITPNM3 ARID1B RYR3 PCLAF TACC3 UROC1 BUB1B CHAF1B TTK APOC3 MAD2L1 CDC25C FBXL18 CYP2B6 E2F1 KCNN2 SKA1 TGFA IFNL1 BCL2L1 GPX1 SREBF1 CEBPA SF3B1 OIT3 SF3B4 SLC22A1 IL6 ACE CSMD1 SKA3 LOXL3 AFP LEPR TK1 ARHGEF39 PITX1 ERCC2 HPSE G6PC1 RAC1 VSIG4 HJURP MICA CYP1A2 DNAJC6 CCL3 SKP2 ARHGAP11A ADAMTS13 EAF2 ATG7 VCAM1 EIF3H TGFB1 IQGAP3 RACGAP1 STAT4 SOX30 CCNF OLFML2A STAB2 POLG MBTPS2 CALR ARID2 INS-IGF2 DPYD TSLP IQGAP2 NCAPG GINS1 PCK1 ZNF23 SERPINA1 LRRC56 ADAMTS1 FAM180A NR0B2 HSD3B2 FGFR1 SOCS3 CCN1 FGF3 APOF SOAT2 RPS6KA3 ABCB4 ADRA2B SLIT2 CRHBP KDM6A ORC1 ACKR5 RND3 PINX1 PDIA3 IL10 BMI1 UBE2E2 PZP AURKA BID LILRB5 PIK3CA HGFAC DEPDC5 CASP8 VASN SLC2A2 HNRNPAB IFNA1 GBA3 PTEN MYC APEX1 IGF1R TROAP MCM2 SPC25 ATP5PD TYMS KDR MTOR RNF43 NRAS PNPLA3 HOXA10 VIPR1 GYS2 BSG TRAIP LRRC1 SMO EPHX1 CENPE CDC6 CXCL8 FOS CDH1 CLEC1B PLXDC1 AKR1A1 LRRC59 KIF18B CBX4 COMT FOXA1 HFE FOSB PKMYT1 BTG2 AURKB PKP1 CKAP2L C14orf180 FASN MTRR ACOX1 ADD1 XRCC1 SRPX IGF2BP3 DIRAS3 SLC5A5 TONSL COPS5 BIRC5 PLCG1 CTNNB1 ADRA1A RET EFTUD2 PGD RRM1 CFP MET ERBB4 MTHFR TNFSF10 TH GJB1 DIPK2B EPO CDK4 CLPTM1L BRAF KMT2C PTH1R RB1 AZIN1 USP4 CDKN2C ENO1 SF3B2 NR1H2 ANLN F2 MAT1A HNRNPL KIF14 HSPA5 SOCS1 MAP4K4 CCNA1 CPEB3 UBE2C GC UMPS CELSR3 TCF19 HSPA9 UBD IER2 CDT1 RUNX3 CCBE1 NAT2 GMNN MMP14 CD274 PDGFRL CSRNP1 CLEC4G YAP1 ARG1 MTUS1 FANCD2 AKT1 TSC1 ECM1 NOTCH3 ASPM ATM NCAPH CYP2E1 CA2 TICRR IL1B LCAT KMT2A STAT1 PTK2 CRP AKR1C2 NME1 KIF15 RAD21 ZFHX3 CD34 CDCA8 DEPDC1B GSTT1 BUB1 SLC2A1 CCNB2 DNASE1L3 LECT2 IL21 CDCA2 TATDN1 ALDH2 E2F8 TALDO1 SERPINA4 NUSAP1 CAP2 TOP2A WDR76 ADIPOQ EXO1 ADH4 FGFR2 SPAG9 CYP2C8 IFNA2 JUN GSTP1 LEP MRO BIRC3 MTDH FES ITIH3 CDK1 ZWINT ERP29 GPC3 GNAZ SCD CDC45 PBK GNAO1 VEGFA TLR4 LRAT ACSL4 KIF1B ACO2 HSPB1 PAMR1 CP COX7B2 PRC1 PHB1 CTLA4 GLUL ZIC4 NFKBIA CEP131 TGM3 ACLY LIFR IDH2 AXIN1 APOA1 HTATIP2 CNTNAP4 KIF23 USP2 ZIC2 KIF20A RCAN1 DLGAP5 GABRD XPO5 PTGS2 GNMT SRSF2 MPO MLXIPL CREBBP BMPER HMGCR FST PDGFB PMS2 LETM1 FLVCR1 YTHDF2 SACK1D FOXM1 BCO2 SNRPE IGF2 ROBO1 TCIM GDF2 KIF11 MT1A STMN1 MOGAT2 NNMT RARA CXCL12 CCNE1 MBL2 GPM6A ALX4 KIF18A ACTB MKI67 ISG15 NKX3-1 MYD88 ESR1 MT1E CEBPB ALB CAB39 KRAS TPX2 KBTBD11 MFSD2A CLEC4M VDR OLFML2B SPOP TEP1 GLI1 IL12A MVK MDM2 CDK14 EGR2 LZTR1 HMMR ETFA CAT HAMP SLC7A5 PHLDA1 MARCO IGF2R SOCS2 TNF WNT2 EZH2 PRDX6 IQGAP1 SMC3 GAPDH CTSD FLT3 GPX3 HAVCR2 CDKN2A MSH5 MTBP PNPT1 PKM PTTG1 NEK2 CEP55 ME1 TST DBH FUBP1 NBN APCS JDP2 CSPG4 TLR7 MCM10 GNAS SH3GL1 CCNG1 MAPT INPP4B ANGPTL6 EPAS1 CD276 TFPI2 WDR62 CCND2 CYLD PYGL PRDM1 HOXA13 SPRTN DEPDC1 TERT RSPO3 PRDX1 AKR1B10 TLR9 ZC3H12D NF2 THY1 RNF157 HRAS NLRC3 CNDP1 CDKN3 NR1H4 RAD54L HMGB2 HLA-DQB1 FGF19 KIF2C RAD50 HHIP CDKN2B CCNB1 HOXD9 MBTPS1 ASPG CDH13 HLA-DPA1 DICER1 EGFR SLC26A6 PARP1 MAGEC2 IL18 ASF1B RRM2 PPP4R3C PDK4 PARK7 SFRP1 ZIC5 ZFP36 APLN IL1RN COLEC10 IRS2 SLC38A1 IGF1

Column: 12672_2026_4740_MOESM4_ESM.xlsx-DisGeNet-geneEnsemblIDs
Genes (634): CYP39A1 CYP17A1 GYS2 COX7B2 TEDC2 MFSD2A ALB LRRC1 NLRC3 RAC1 MTUS1 RRM2 RSPO3 PGD SNX27 NAT2 FST GABRD RYR3 KIF1B ACACA IL18 MCM2 TCIM CHAF1B KDR UHRF1 CYP2C19 NCAPH VDR XPO5 COLEC10 TONSL KIFC1 ESM1 XRCC1 CD274 DBH APLN GJB1 ZFP36 CDH13 GNAS SACK1D TICRR NCAPG MAGEC2 ALDH2 SIK2 PTEN CENPE VSIG4 DICER1 ZIC4 EZH2 RB1 ZC3H12D CENPF ARHGAP11A GDF2 ADRA1A CAP2 MBTPS1 CD163 MKI67 SLC38A1 CRP CDKN2A CAT IL10 ZDHHC2 BSG DIRAS3 PNPLA3 KIF11 TPX2 STAT4 TLR2 PYGL HMMR SOAT2 SPOP FOSB GLUL PITX1 KMT2B FOXM1 TALDO1 PTTG1 NFE2L2 MICA BIRC3 SKA3 CD276 CDC45 CTSD PKMYT1 TMEM70 TH YTHDF2 CBR1 CEBPD UBD CCN1 FANCI MTHFR RAD54L INPP4B TSLP CEBPA ROBO1 BUB1B SLC7A5 CDKN1B ARID1A SLC22A10 ATM TLR7 LETM1 CD5L KDM8 CCND1 MTBP DEPDC1 RET SMC3 SOD2 APC ECT2 HJURP SPOCK1 ADRA2B SF3B2 TATDN1 MECP2 PCK1 GNAZ MPO LEPR ASPM GPM6A CSRNP1 AURKB CNDP1 FABP5 MT1E KIF2C CCNE1 IL6 ERN1 OLFML2A HHIP RPS6KA3 GBA3 PPARG TIMD4 TTK CTNNB1 PZP EFTUD2 SFRP1 AURKA ANXA4 RND3 HRAS THEM4 ZFHX3 BIRC5 NOTCH3 LOXL3 TGFA TNF TSC1 ADAMTS13 DLGAP5 ACSL4 NR1H4 GPX1 C9 SERPINA4 IQGAP1 TAGLN2 TEP1 E2F8 CYP2C8 OIT3 MTOR ZNF23 AXIN1 IQGAP2 LZTR1 FOS SLC22A1 HLA-DPA1 BRAF RECQL CENPM ACOX1 ORC1 HOXA10 WNT2 CDKN2B NEK2 DIPK2B MAT1A SPP1 CCNG1 MVK LECT2 CCND2 ECM1 CXCL12 PDGFRL IDH1 LRP1B FGF3 HOXA13 ME1 EPAS1 ZIC5 TERT CCNA1 SLC26A6 IGF1 GPX3 CDC6 ANLN TCF19 STAT1 FBXL18 KMT2C RACGAP1 PCLAF POLG ARHGEF39 IDH2 ABCB4 PGK1 SOCS1 ITIH3 MYD88 GLI1 HSPB1 HILPDA TST AADAT SSX1 SNAI1 SHH CCL5 EXO1 CDK1 SMARCA4 DNASE1L3 RIT1 LRAT NF2 ACLY CSF1R ALX4 KLF4 PPP4R3C ANGPTL6 ARG1 ABCB1 EGR1 IFNA2 HSPA9 RUNX3 CLTRN HSPA5 TTC36 CDCA5 EGF AKR1B10 ADGRG7 UBE2T RARA MAPT DTL IL2 SLC2A2 IRS2 JDP2 MLXIPL KIF20A NFKB1 CTLA4 KRAS EGFR KIF18A COPS5 WDR76 BUB1 AZIN1 NNMT HNRNPAB SOCS2 TROAP ERBB4 FBP1 LCAT RRM1 KBTBD11 BMI1 KIF14 NBN NDC80 CCBE1 CBX4 ACE VASN LEP MRO CCL3 RXRA HPSE GINS1 IFNL1 CDKN2C IQGAP3 MBTPS2 JAK1 LYVE1 SOX30 AR PINX1 LRRC59 CA2 TFPI2 HAO2 IL12A CKAP2L EPS8L3 GSTP1 BCO2 HLA-DQB1 NUSAP1 TRAF7 SLC5A5 LRRC56 APOC3 SPRTN ATP5PD CDH1 CYP1A2 HAMP GHR SMO CREBBP PLK1 MTRR LIFR GTSE1 SREBF2 ARID1B SLIT2 ARID3A SF3B4 CENPA CDCA2 PARP1 MET FASN NRAS CD34 POT1 TGFB2 SF3B1 MTDH KIF23 CSMD1 DCN CP UBE2E2 RAD52 CENPU INMT ACTB COMT PHB1 INS-IGF2 PTH1R NME1 EGR2 PLXDC1 IL1RAP CDK13 UBE2C PLCG1 ASS1 BCL2L1 CDC25C F2 ARID2 IL1B PRDX2 A2M PAMR1 TET2 PTPN13 MYBL2 TLR9 BID CENPW SFN MAP4K4 KIF4A DEPDC1B HGFAC CPEB3 VCAM1 GSTM1 PDCD1 PARK7 YAP1 WDR62 CCNB1 CLEC4M CLEC1B IGFALS CFP VEGFA IGBP1 AKR1C2 RTP3 SREBF1 CLEC4G USP4 IL1RN RNF43 ASF1B SRPX CYP2B6 TNFSF10 MBL2 EIF3H FES NFKBIA SERPINA1 ZWINT IRS1 UMPS GC KMT2A MOGAT2 RCAN1 FUBP1 UROC1 LILRB5 CYP2E1 PDK4 AKR1A1 JUN SCAP STMN1 PKP1 KIF15 CAB39 CNTNAP4 IRF2 FGFR2 TOP2A CCNB2 MMP2 PIK3CA PRDX6 BTG2 PTK2 CDC20 PDIA3 CYP1A1 TYMS RAD21 HAVCR2 CASP8 XPO1 ADIPOQ ZIC2 ERP29 PPP1R1A THY1 MELK CEBPB ETFA EAF2 GAPDH RAD50 IGF2R G6PC1 TK1 ESR1 HMGB2 RPS6 SRSF2 ACO2 PLAC8 CDK4 CDCA3 IER2 GMNN FGF19 ADH4 EHD3 MCM7 IGF1R FGF4 RNF157 HTATIP2 CDCA8 FDFT1 IGF2BP3 PYCARD NR1H2 IL21 MMP14 NR0B2 IGF2BP1 APCS CXCL14 NUF2 PBK SPAG9 KCNN2 MMP9 NKX3-1 CNOT9 CEP164 E2F1 MYC FOXA1 GPC3 UCHL1 MDM2 PTGS2 ENO1 SLC2A1 PPARA CLPTM1L BMPER PHLDA1 GPR158 MARCO HSD3B2 CALR PNPT1 CDT1 PITPNM3 FANCD2 ASPG SCD CELSR3 ADD1 SNRPE IGF2 FAM180A CYLD TRIP13 ISG15 TGFB1 PMS2 CCR1 DNAJC6 SOD1 SOCS3 CXCL8 MT2A APOA1 PRDX1 USP2 MT1A MAD2L1 HFE TP53 HLA-DQA1 CCL2 PKM SKP2 FGFR1 STAB2 CCNF EPHX1 TGM3 CDKN3 GNAO1 EPO KIF18B PRDM1 APEX1 TRIM24 PRC1 GNMT ERCC2 CEP55 PLVAP CSPG4 AKT1 C14orf180 APOF COL15A1 HNRNPL DEPDC5 PDGFB DPYD HNF1A SPC25 TRAIP AFP CRHBP HGF MCM10 CDK14 CEP131 NEIL3 SH3GL1 MSH5 ATG7 TLR4 FLVCR1 TACC3 HOXD9 FLT3 SLC25A47 ACKR5 MED1 GDF15 IFNA1 KDM6A VIPR1 ADAMTS1 HMGCR SKA1 OLFML2B EREG

Column: 12672_2026_4740_MOESM4_ESM.xlsx-malacard-Symbol
Genes (640): CCR5 CCL4 MICB MMP7 IFNAR2 EPO EEF1A1 PRKCD MST1R ANXA1 FOXA2 PCNA LRRC56 CP FAH IKBKG ITGA6 RBBP4 MPO PIN1 ANG FGF3 IGFBP3 MMP11 MMP1 VCL AKR1A1 REG1A CDC25A PRDX4 AREG CSK SP3 MAPK12 MAGEA4 PRKCA EPHX2 PSMD10 HNRNPH1 NR1H3 ITGA5 HMOX1 ETHE1 MKI67 ENPP2 PPAT PIGR GSK3B C14orf132 PSMB8 SIAH1 DAPK1 VCP TLR2 PTPA ANXA10 NLK SP1 CCL21 EPHA2 SOAT1 NXF1 BIRC5 BIRC2 HBEGF CDH13 HIC1 MMP14 PGR MAGEA1 SERPINF1 GLS2 MAPK9 KRT8 MAPK14 PLG SST SRF DNMT1 HDAC1 MAD2L1 GLUL CD80 CCL19 CYCS LECT2 IRF1 HSPA4 RPS6KB1 HSPA5 MGAT5 KISS1 FABP1 SULF1 ANGPT1 SLC2A1 PNPLA3 IQGAP1 BID BAD CSE1L PRKCI CCN4 MMP13 GJA1 SOD1 EBAG9 AOC3 USF1 KCTD13 DACT1 ENO1 PXN TSPO GAPDH CTLA4 SOD2 BCL2L1 RUNX3 TNFRSF10B HSPA6 EPCAM CRP TFDP1 CASP1 PEBP1 NR1H2 GATA6 PEG10 RBL2 IFNA1 EGR1 HGF CCL3 F7 SMAD6 ODC1 HSPA1A FOXP3 NAT2 FADD PTK2 IL32 MDK ADAM9 TYMP CXCR3 G6PC1 MME CDH4 FGF2 CIP2A CCNG1 MTDH ROCK1 RAD50 GGT1 APOBEC1 FGF1 C20orf204 PIK3CG CYP2A6 ALDOB GHRL HSPD1 MCU IL2RA YBX3 CCT2 IL1B PRPSAP1 VEGFB TP73 ABCC1 PPIG WNT3 CAV1 KRT1 WNT7B ASGR2 HDAC2 SIAH2 ELAVL1 XRCC1 RHOC BECN1 KRT19 SLC17A5 HLA-DQB1 SLCO1B1 STAT2 KHSRP PODXL UGT1A9 CCN2 MGAT3 CD82 BSG ARG1 IRF3 ADH1B FGL1 ILK PTPN1 ABCB4 CDK1 NOTCH4 SERPINA1 DKK1 TFF3 GLT1D1 ALDH9A1 CD86 AMFR CXCL12 SOAT2 ADIPOQ TF TCF7 INSR UGT1A1 CADM1 RUVBL2 LAPTM4B RUNX2 WNT4 EGLN3 TCIM PSMB9 CYP1A2 BNIPL IFNAR1 FOXM1 ENG TNFRSF6B MAPK8 GPT FNDC3B IGF1R TLR4 PLAU CAPN2 TUG1 CD36 TIMP3 VEGFC PTMA MMP2 VIPR1 BNIP3 NR1I2 VWF BLZF1 PRAP1 YBX1 PTK2B NFKB1 CLU EPRS1 CDC25B ITGB1 OTC NCOA3 CYP3A4 IFI27 CBS SFRP5 FN1 THBS1 WWOX BMI1 SOCS3 ADAM10 IGFBP1 STMN1 DPP4 SNAI2 TAP1 TRADD TNFRSF9 SF3B2 AKR1B10 GAL3ST1 EIF4G2 HFE GZMB PRKG1 CX3CR1 TEP1 ARC IL15 EDNRB CCNB1 AFP UCK2 CEACAM1 PTTG1 THRB RBPJ CHD1L WNT5B ABCC3 CDC42 NRP1 SLCO1B3 SPP1 SHBG CDKN2B DLC1 PPP2R1B TGFB2 EGLN1 AURKB IL10 CNOT9 CTNNBIP1 CDKN1C S100A8 PROM1 EIF2S1 SERPINA7 CD151 SPINK1 SHC1 PAK1 SYP EHHADH TCF4 IFNG PFKFB1 SLC25A13 BCL2L2 ABCB1 LEPR CEACAM5 HK2 INS MMP9 SREBF2 DNAH8 SERPINB3 GSTA1 KIF1B CYP17A1 CTNNA1 GNMT TCN1 HSPB2 GLS HNF1B CHKA NNMT TXN FST DPYD ICAM1 IGFBP2 EFNB2 CLDN1 ANPEP CD34 RPLP0 MICA DUSP1 TSG101 RELA MMP16 PTPN3 ABCG2 VIM SKP2 PKM GDF15 WNT1 CHEK1 MTHFR F2R SMG1 EGF ASS1 PGD MAGEC2 APOC3 AMACR IFNA2 VEGFA LARP1 F2 CYP1B1 URB2 NFKBIA JAG1 MTAP IGF2 TFPI2 CYP19A1 ERCC1 MAT2A LEP VTN GRB2 YY1 SSTR2 SOS1 CCL5 REG3A BTRC HK1 XBP1 CD46 CFLAR CCR6 TGFB1 HMGB1 CDC25C ETS1 CD81 UAP1 FOSL1 SMYD3 SPINT1 SERPINB2 CCKBR ACE BAK1 ACSL4 RPS6 CXCL8 ITGA1 FUCA1 FASN CCR1 LGR5 TNFRSF10A COL18A1 LGALS3 NR1I3 EIF2AK2 MCL1 SLC2A2 TIMP2 SERPINE1 RGN TNF ATP7B CDC6 MMP8 STARD13 FOS CCL2 DLGAP5 HLA-DRB1 SLC2A3 GJB2 CLDN10 ALPP EPHB4 STC1 UFC1 IL6 CD44 TGFA MMP10 GSTM1 CYP2C19 MAP3K20 PIM2 STAT1 CD47 CCNA2 GJB1 ANXA2 SOCS2 PRDX3 RIOX2 HGFAC GPI PLK1 ABCC2 SRA1 LGALS1 SULT2A1 CTAG1B PARP1 MMP3 AHSG TNFRSF1A ST6GAL1 STEAP4 CKS1B VDR UTP6 JUND ID1 HSP90B1 CXCL9 NR3C1 ADCY10 AHR BUB1 MAPK3 SFRP2 MT1G AURKA WNT5A ING1 NOS2 CD40LG KAT2B TFCP2 BMP6 RARB PPARA MTA1 BCAR1 WRAP53 RECK DIABLO ZEB2 MVP YTHDC2 IL6R ATF6 HDAC9 SHH APOB CDH2 TAT CHUK ACACA HTATIP2 E2F3 NEK2 IGF1 MMP12 FASLG NDRG2 RASSF1 FLT1 CDH3 IDO1 NME1 SFRP1 FBP1 COPS5 NQO1 ANGPT2 HSPB1 HDGF SQSTM1 TPX2 XRCC6 DNMT3B MMP15 APOD CCN1 ARHGAP1 CTTN CD63 EIF6 TNFSF11 YAP1 CYP1A1 CEBPB DCK PDLIM5 TM4SF5 KLRK1 BHMT SLC7A6 PYCARD XIAP PRDX5 NOS3 TNFSF10 UGT1A7 TLR3 TWIST1 E2F1 SOX4 ITGB3 JUP PPARD ANXA5 ALDH3A1 PNP ID2 TIMP1 TGFBR1 ASPH EPHX1 LIPC ALB TOP2A NOTCH3 HNF4A RXRA CCR2 CYP2E1 SNAI1 RSF1 SMAD7 F3 CYP3A7 ABCC5 IRS1 ETS2 MIF SLC25A27 FZD7 TEK TFAP2A DVL3 TGIF1 GSTP1 PTGS2 SREBF1 SDC1 HPSE CDK2 SLC3A2 TYMS PRKN EEF1A2 SERPINB5 IRF7 PLAUR KRT18 SLC11A2 MYBL2 TXNIP CCL20 PINX1 OGG1 IFNB1 IL12RB1 MAT1A BMP7 MAGEA3 CYP2D6

Column: 12672_2026_4740_MOESM5_ESM.xlsx-Sheet_1-TP53
Genes (783): PRKAA2 CASR MCL1 ATF6 RAB7A TRPM8 F2RL1 PTGER2 MAPK8 CFLAR VEGFA COL1A1 FOXO3 SLCO1B1 BTK EGR1 TLR2 CYP2A6 INSR PTPN11 TGFBR1 PDGFRB DHFR NR3C2 ATG5 MIF KDM4C GOT2 RUNX2 KDM4A CCR4 CD86 SLC5A5 CD81 SRPK1 CXCR4 ADH1A TNFRSF10B CD83 IDE MLXIPL TYR MDM4 CPA1 LPAR2 CCNE1 CSNK2A1 IGF2 YES1 CDKN1A MTOR KDM4B TLR9 TJP1 PSAT1 GBA1 FABP12 GARS1 KLF5 RPS6KA1 SLC7A5 FKBP1A TXNRD1 TACR1 REN ERAP1 DPP4 FOSL1 PIK3R1 PTPRC PTH ADIPOR2 HNRNPA2B1 ADRA1A BAD RELA KDM5C POR IKBKG SFTPB TLR8 EGLN2 FARSB USP7 LDHA HMGCR LYN PRKAA1 CDKN2A ALPP ADIPOQ HKDC1 EPOR RAF1 LTF SREBF1 SLC40A1 PHLPP1 PRKAB1 NMT1 PRMT5 MAPK3 FAS MAPT LEF1 ILK TMPRSS6 XDH CTBP1 ACP1 CTSB PLK1 PAEP RARB TNFRSF1A NAT1 CFTR GAPDH RNASE1 HPRT1 MMP1 DCUN1D1 FGF1 APEX1 C5AR1 RET JUN BCL2 ROCK1 CDH17 IL4 HSP90AA1 PTPRA IGFBP3 F13A1 DOT1L NOS3 NR3C1 ENO2 MYB FOLH1 TG CXADR OPRM1 CDK9 CASP9 ITGB3 CCND1 HSP90AB1 RXRG KIF11 HMGB1 TLR4 NTRK1 HINT1 TRPM7 CYP1B1 FGB ALOX12 ATF1 TCF4 SELP TBK1 AVPR2 RASSF1 VDR CCR1 GC CDK6 RIPK1 GSK3A ERN1 CSNK1D RXRB GSTO1 ADRA2B ALOX5 ESR2 SMAD3 ACE ALOX15 NEK6 NFE2L2 GFAP ROCK2 TGM2 TUBB IKBKB GPR35 PRKCB NTRK3 ENPP2 CCR7 PARP1 MTAP BMP4 METAP2 ACACA CCL3 CD36 GLI1 LGALS8 ATF5 TGFA SIRT3 HIF1A VTN SLC16A1 CDKN2C EP300 IL6 LPAR1 PRKCD HSF1 IL5 F2 TGFB1 SNAI1 MYD88 MAP2K7 HOXA10 NR4A1 NEU1 SRD5A2 PLAU XBP1 FBP1 RARG ABCC1 PTK2 HNF4G S1PR2 NPY CACNA1H NR1H3 FUT7 NFKBIA SERPINA6 NOX4 AADAT APRT FLT3 PTGS2 ZHX2 PRKCA CREB1 HSPA5 JUNB KCNH2 HSD17B2 SYP SLC22A1 LAP3 CXCL1 GLO1 ERBB2 KRAS PDGFRA TOP2B NOX1 HSD17B1 FTO CAMKK2 AKR1B10 AKT1 GCLM MAPK14 PRDX5 ZAP70 SERPINE1 HPSE MYLK GPT AHR HPGD RPS6KA3 DHCR7 BID TRPV1 FOS CES1 ACSS2 PTPRD ADH1B MAPK1 IL2 NRF1 MLKL CCL2 PLEK UGT1A9 GLUD1 CHRNA3 CYCS GPER1 PTGS1 TIMP2 CS FBXW7 GJA1 CYP19A1 APC CYP11A1 PPT1 LRAT MECP2 PPARA CA9 HBB ALDH1A1 ICAM1 IL13 ROS1 FABP4 HK2 GAA EPHX2 AHCY KDM5B NFATC1 MMP8 FTCD AR ABCC2 SPP1 CNR1 APOD GPBAR1 FOSL2 KDM1A CD55 MGST1 PGF MRC1 DHRS4 TYMS THRA GGPS1 PTPN2 CXCL10 CYP2J2 AXIN1 GADD45A FASN NOP2 THBS1 FLT1 CHEK1 TRPV4 HDAC3 ATF3 CCR2 CEBPA CXCL2 ADRB2 ADH5 EZR CYP3A4 MAOA HSPB1 NPC1 NLRP3 ATF2 NAMPT PIK3CB ELAVL1 BRAF CCND2 ODC1 CXCR2 SIRT1 CA2 PRL PAX8 DUSP3 APP NR1I2 EZH2 SRC PPARG JDP2 NR0B1 SOD2 TNKS2 LGALS3 PLCG1 CTSL STAT1 PRDX2 BIRC5 CSNK2A2 MCU MMP3 AKR1C2 EGLN3 CREBBP IGF1R POMC SLC7A11 HDAC2 MMP9 BCL2L1 FOXP3 PHF8 SLC2A4 HDAC9 EIF2AK2 ABCG2 PTPN6 XIAP MMP14 DUT RB1 HSPA4 HNF4A STING1 TNFSF11 SNAI2 ACE2 CD40 NRP1 CDK7 CPT2 KLK3 YAP1 TH CD40LG MPO CRP PDE4D USP10 CDH1 PAH TNFRSF10A SLC16A3 SOAT2 HDAC6 AXL SLC5A1 HNRNPA1 EPHX1 AURKB CCR6 CSNK2B LEP BDNF CASP1 NR1I3 NGF IL33 CYP21A2 EGLN1 PIK3CD CXCR1 PRKAG2 BMPR2 CDC37 CXCR3 SHBG CYP2C9 IL17A DNMT1 SLC2A2 LPAR3 ATF4 OPLAH CASP3 NUAK1 EPRS1 GATA1 CALCA CDK2 TEK CNR2 CPQ CD80 CYP2C19 AKR1C1 ERBB3 ADRB1 SSTR1 CPT1A LPCAT1 GCG CCL4 LGALS1 MYLK3 VCP IFNG THRB CDC25C AOC3 ESRRB CAPN2 HGS CD38 E2F1 E2F2 IRF1 PEA15 CXCL3 PPIA LDLR CDK4 HDAC8 CYP2B6 MAP3K5 CYLD LGALS4 FN1 CLDN5 SPHK2 PARK7 NQO1 AXIN2 TF SNCA CYP17A1 FDPS CXCL8 IGFBP1 PLAT CYP2C8 SLC25A5 WDR5 CACNA1D ITPA PFAS NQO2 MET GFER PTPN12 FGF23 JAK1 PRF1 ESR1 STAT3 ENPP1 ANPEP CHRNA7 GRK6 PRKACA RAC1 CRH KEAP1 GSTM2 CLDN4 MDM2 GCLC GDF15 RBFOX2 RXRA LPL SOAT1 PYGL P2RX7 TAT EGF TRPV2 UQCRC1 SLC2A1 CCL16 APOE FASLG IL1A ADH1C BHMT COMT AKR1D1 PIK3CA HAMP TNFRSF11B JAK2 GLS2 CHEK2 ZEB1 GSTP1 FARSA SMAD2 TFPI PRKCQ ATP6V1B2 GADD45B DRD2 RARA TERT GHSR SCD KDM6B NKX3-1 PTGES ALPI NOTUM AGT PHB1 IRAK1 CA12 ACLY SULT1E1 ADH4 TNF CBR1 CLDN2 ELK1 CAMP KCNA3 LRRK2 SLPI CAT KAT2B PKM PLA2G2A CASP7 PTN PTK2B ALK MARK3 F3 CYP2D6 CASP8 INS YWHAZ ALDH2 TNKS ABCA1 CDK8 BRDT KDM5A KCNN4 CTNNB1 APOM CAPN1 PKLR CYP24A1 GATA3 GABBR1 P4HB IRAK4 ESRRA SYK SPOCK1 SULT1A1 GSTM1 TRIM24 NEK2 PRKCE VCAM1 ATG3 KDM3A ABCB1 MDH2 GLUL PHB2 SPI1 CDC25A EGFR MTA1 TOP1 PGR MAP2K2 GSK3B SELE ERG ITK CDC25B BAK1 KRT2 CD274 GPHN TIGAR EIF2S1 LDHB CHUK KCNN2 HDAC1 RUNX3 CEBPB IL10 CYP2E1 BIRC2 TIMP1 GLS POLB NOS2 SIRT2 UGT1A1 BMP2 RBP4 GCK PCNA CTSD CCL5 SQSTM1 TDO2 IL1B CBS CTBP2 BECN1 GPT2 GUSB AKR1B1 CDK5 PTGER4 PIN1 MYC HDAC5 PTPN1 PON1 CACNA1G PTX3 VIM CCNB1 PPARD ACACB MUC5AC HIF1AN IGF1 FLT4 UCP2 CSF3 TPT1 MMP12 NPEPPS BRD4 TOP2A CSF2 GGCX DAPK1 CDKN1B CES2 BCAT1 NFKB1 HMOX1 BBC3 ITGB1 CYP1A2 CXCL12 ST6GAL1 ADAM10 MPG RIPK3 ACHE BAX CCNA2 CYP1A1 PIK3CG MAP3K14 FABP5 EIF2AK3 ASNS CYP27B1 HDAC4 SMO CTSC TTR HSD3B2 CDK1 CD14 TXN RPS9 MMP2 AKR1C3 PRKCZ ADA HSD11B2 PTEN ATG4B KDR SOD1 MAP2K1 CAV1 ABL1 VRK1 MAPK9 IDO1 FGF2 GLRX TXNIP PECAM1 BRCA1 PTGER1 BIRC3 P4HA1
